Source: Rummagene, which extracts columns of genes from supplementary tables. Genes are given as human symbols even where the study used another organism, and not in the table's order.

Genes (83): ABAT ACBD7 APC2 APLP1 APOA1 APOA4 AQP4 BASP1 BCAN C1QTNF4 C9 CACNA2D1 CADM2 CCK CCL22 CD14 CDH8 CELF4 CEND1 CHGB CHI3L1 CHL1 CLEC12B CLEC2L CLSTN1 CPNE6 DDAH1 DKK3 ECM1 EFR3B ELFN2 ENPP2 FGA GAP43 GPR62 GRN HSP90B1 IGFBP6 IL1RAPL1 IL6ST ITIH1 KCNC1 KLK6 LHFPL4 LRG1 LRRC4B LY6H MAP2 MAPK8IP2 MEGF10 MOG NBEA NCAN NEFL NFASC NPTX1 NPTXR NRCAM NRGN OMG PAM PDYN PEBP1 PIK3IP1 POMC PON1 RIMS3 RPH3A SELENOP SEMA7A SERPINA3 SEZ6 SLC39A12 SLITRK1 SNCB SOCS6 TMEM132D TMEM235 TNR VASN VCAM1 VGF VWC2L
Column: 12014_2024_9517_MOESM1_ESM.docx-1-Unnamed_0; 12014_2024_9517_MOESM1_ESM.docx-2-Protein

Genes (48): APLP1 AQP4 BASP1 BCAN C1QTNF4 CACNA2D1 CADM2 CCK CD14 CDH8 CEND1 CHGB CHL1 CLSTN1 DDAH1 DKK3 ECM1 GAP43 GRN HSP90B1 IL6ST KCNC1 KLK6 LY6H MEGF10 MOG NCAN NFASC NPTX1 NPTXR NRCAM NRGN OMG PAM PDYN PEBP1 PIK3IP1 POMC RPH3A SELENOP SEMA7A SLITRK1 SNCB TMEM132D VASN VCAM1 VGF VWC2L
Column: 12014_2024_9517_MOESM1_ESM.docx-3-Unnamed_0

Paper: PMC11636040
